Paper: PMC12037041
Gene lists read by software from the paper's tables and supplementary files (Rummagene). Names were converted to human gene symbols, whatever the organism studied; row order is not kept.

Column: pnas.2420861122.sd02.xlsx-Figure_6K-gene
Genes (2397): HCFC2 MYL3 S100A10 PSMD11 IRGQ NHERF2 RNPS1 CPS1 PARVA TBCB ALDH4A1 CD81 EIF4H MFN1 ISOC2 MAOA LSM4 VAC14 GUSB STUB1 SPAG9 CNDP2 PSMD14 CAMK2B HNRNPK NEXN EEF2 PDIA5 PSMD2 HS1BP3 SART3 CALD1 MME SEC61A1 GATM ACADS LMNB2 BBOX1 COL1A2 MACROD1 DIAPH1 UACA HNRNPL NUCLEOLIN ANXA11 TAF15 MYL12A OPLAH VPS37A CES2 ARPC5L TMEM126A EDEM2 EIF3E FKBP4 CYP3A7 UBA1 GPX4 DDAH1 DMD EML4 APOD ALDH7A1 ABCC3 TAGLN2 NUDT21 SLC22A1 LAMB1 MYH10 CTSG PRELP RPA3 B2M GNG7 EPHX2 CAD SERPINB3 VCP ACADM NUP62 NMRAL1 EI24 KTN1 GLIPR2 UBE2N TMEM63A CYP4F2 SRCIN1 STX12 COL4A2 HDHD5 CD47 ASPH PLEKHA7 SIRT5 UGT2B10 ASGR1 ADAM10 SDS ITGA6 FAM120A IARS1 TEX2 ADPGK DDI2 LAMTOR1 RBM15 CNTFR RALA CD59 SLC26A1 SULT1E1 TPD52L2 KIF5B FABP5 PRKCSH NUP210 SYPL1 EEF1G CADM1 YWHAQ TLN1 COQ6 CANX COPS4 SLC22A7 NUBPL SCO1 SNU13 CPT1A PRKCA SERPING1 PON3 PRKAG1 TNXB RHBDD1 AKR1C2 DPYS TMEM263 ADD3 OLFML3 TALDO1 GRHPR OPA1 PHB2 MPRIP COMT WASF2 DMTN CP PDHX TIMM50 TPT1 GSTO1 PKM COQ8A CYP4V2 OGN CD163 S100A7 ELMOD2 CZIB CYP20A1 LILRB5 TXNDC17 CMPK1 VARS1 TARS2 MPP1 BCLAF1 UBE2J1 PAXX FMO4 SLIRP ACIN1 GCDH PRTN3 COL6A3 ENTPD5 ATP6V0A1 HNRNPA1 GOLIM4 MGST1 ACAT1 ARAF ARVCF SLC25A11 CLCC1 DSP FOXRED1 LCN2 CA2 MARCO RPL17 CPT2 CCT8 PIK3AP1 GPC6 ECE1 DHRS4 LMNB1 EIF6 TBL1XR1 EIF4B PTRHD1 MYLK TARDBP NIPSNAP1 ATP5PO GJB1 NDUFB10 MYO7A PQBP1 MYO6 FMOD PBXIP1 PSMA5 BAG6 TFR2 PSMB6 SERBP1 MAOB IMPDH2 HNRNPA3 CYP27A1 HSBP1 NDUFB11 UFSP2 GNAI3 VMA22 PRAF2 PCMT1 AHSG INHBE REEP6 GOLGB1 MTSS1 AP3B1 COL5A1 CAP1 CD44 SNRPD1 FUBP1 CEACAM1 RALB RPL10 SEC24A CHMP6 HIBCH AVL9 AS3MT PRKAB2 ACSS3 GSR TRIM4 ACO1 CS LAMTOR5 SRSF3 PPM1A PALMD EXOSC10 LMAN2 CCT5 SEC11A SPTBN5 CC2D1A HRG PON1 RPL23 UBAP2L YARS1 YIF1A ADD1 UFM1 AARS2 DHRS7 GALNT2 COPB2 AP1B1 MT-ND1 ECHDC2 UGGT1 SCCPDH SMARCC1 DCN UGT2B15 MAT1A EPHX1 NDUFB8 DPP4 ETNPPL ABCB8 HNRNPH3 NDUFA3 ABCF3 NCOR1 MOV10 MYO1B TMEM160 RAB18 C1R MTPAP STAB1 SFXN5 SAA4 PSME1 ACTN4 SUMF2 YWHAB DNAJA1 RRBP1 LDHD GCLC FTL SEC63 PTPA BLVRB CYB5R3 UGDH KRT6B ATP5F1C CYB5A SAMHD1 SMARCA2 SAFB2 ECHS1 VDAC1 BCAM LPA NDRG2 SRI HP RPSA SFPQ SAR1A NIT2 DHRS3 GSTP1 SSR3 EIF5A MTDH PHKG2 ASAH1 ABCB10 ERP44 SPCS1 RBL1 ATP6V0D1 TGFB1I1 CYP2J2 CYC1 GOLGA3 RPL24 SEC23B SND1 PGLS UQCRC2 PPP3CB GNB2 ARFGAP2 RPS5 DLD AGPS MRPL49 DECR2 PSMA6 DDX3X PAH ACOX2 SELENBP1 HSD17B12 COX6C UGT1A4 SDHA SEC14L2 TMOD3 VAT1 ERH ATP2A2 IFI35 FLNA ENG IVD CCT7 KCNJ13 PPL ACTR1B CFHR3 HAL STEAP4 SUN2 ALDH5A1 HSD11B1 GAPVD1 CYB5B ARSD ABCC11 SUCLG2 SEC13 YWHAZ SF3A3 PPIA LARS1 RPL12 HSPB6 ALDH2 MYO1E ADAM20 EEF1A1 P4HA1 PDZD11 TRAPPC11 PSMA1 BCKDHA DLST A1CF RPS15A GRIN2A MED4 VAPA PACSIN3 GFM1 NPTN TBC1D15 NAPRT HSPD1 EIF1 NUP98 DBNL RPL7A TPM3 G3BP1 NTPCR KHK GTF2I DDX47 FGL2 SAR1B KARS1 PDLIM2 ITIH1 DNAJC3 RAP2C RPL10A NUP93 FAM162A HAO1 APCS DPP3 ARSL TNPO1 GHDC SLC7A2 APOO PTGFRN WDR1 RHOT2 COL6A2 COL12A1 NID2 COX6A1 RDH10 CLPP EVL TMED2 CCT4 SNW1 CASK H3C15 CDHR2 KALRN CCT2 C2orf72 RETREG3 C1QBP CASP14 GNA11 CDC50A AP3S1 LRRC59 RCC1 STAU1 EDC4 ARPC2 NACA BDH2 LASP1 TNC BZW1 M6PR TKT GPRIN1 H6PD LONP1 PSMD12 LETM1 SULT2A1 TRMT112 ETFDH HNRNPC DIABLO TTPA CPSF6 HSPA1B ZNF207 APOC3 NCSTN ANXA4 DHODH ITIH4 LRRC40 HP1BP3 SUN1 TBCA MCCC2 UGT1A6 HTRA1 MTA2 HNRNPM GOLGA2 SLC27A2 ENO3 SLC16A1 SDF2L1 EARS2 CAPN1 PECR LGALS4 ECH1 KDSR DCAKD ABHD12 ACAD11 STX5 UBTF MAP4 LGALS7 TMX1 ACSM3 ACY1 LSR TUBB VWF DDRGK1 TOR1AIP2 HDGF CALR FLII NUMA1 AHCY STIP1 CYP2E1 UQCRFS1 GYS2 KNG1 PDZK1 MYL11 ANXA5 FAM20B RPS13 HLA-A NAMPT PGAM5 CCT3 RTCB TM9SF2 CDC42EP1 SRSF7 SLC25A5 SHMT2 UGT2B4 CDIPT ATAD3A EMC7 HTRA2 SBSPON HK3 APOF RPL23A CPSF7 RNF170 SRSF10 HMOX2 YWHAH VDAC3 HADH FSCN1 TFG VASP EHD1 LAMA3 SP100 PIN1 MAL2 SLC6A1 PRRX2 KANK2 SRSF9 COL21A1 PDXK ARHGEF40 VPS4A EHD3 RBM14 ANTXR2 PKP4 TSFM BAAT FUS FKBP3 PSTPIP2 A1BG CAVIN1 ACTR1A ENPEP APOA1 NDUFA7 ESYT1 TBXAS1 PLS1 DDOST WRNIP1 OGDH NAPG IFI16 TTC9C SPG7 FLNB CLPTM1 ACTBL2 H2BC21 CBR3 GNAI2 PDIA3 SOD1 CDC37 LAMB2 HACL2 RAB9A COQ5 CLU CD99 ERLIN2 TRIM37 KHDRBS3 PBDC1 MGST2 CFH TRAP1 TECR MGAT2 IGSF8 STK10 ASMTL COL6A1 SCO2 APOA2 S100A8 C9 MACF1 PSMA3 DDX5 UBQLN1 ACSM5 CHCHD3 SRSF1 RAB5C RPL35A AAAS PTGIS AFDN TFAM WARS1 RDH11 CPD DLG1 LRPAP1 ABCB1 EXOSC6 TOMM70 AGPAT3 UPB1 NUCB2 AK4 MBNL2 SLC25A4 TIMM10B PDGFRB TJP3 YIPF3 NUMB DHX29 ACLY CYFIP1 DHRS2 SLCO1B1 SCFD1 RFT1 ALYREF TAPBP H1-5 ACSF2 SEC23IP HMCN1 HECTD3 GSTK1 SEC16B NDUFS1 ENPP1 EPB42 PECAM1 POLR2A HSP90AA1 SQOR PGK1 ACADVL SGPL1 NDRG1 RP2 ABCA8 GGCX ARPC4 DNAJB1 SMARCC2 PPIB KRT18 DNPH1 CDC5L PSMC5 TRIM25 UQCRC1 LAMP2 ADH5 PSMD5 ITGB2 PDIA6 MMAB PRKAA1 PRDX6 BTF3L4 PLG MYL6 C6 CLIC1 CRYL1 DDX6 DSG1 GLUD1 AFG3L2 EMC8 GLTPD2 HDLBP PGAM1 CES1 ABCB4 ABHD14B CAPZA1 ECM1 PHLDB2 DBT SRP54 RTN3 SNRPB2 TRADD AIMP2 RETSAT IK SLC25A22 LTBP1 DYNC1H1 SDC1 C6orf120 BID HLA-DRB5 GOLGA5 PAM16 AP2A2 ARL6IP5 PIP4K2C BAG3 CLTA ACTC1 GGT1 SF3B5 RPS15 CBS PPP3CA EIF3D AK3 ACP2 PEX5 CHMP2A NUCB1 UBR4 NDUFB6 RACK1 RIPK1 SLC37A4 C4B PREB MTTP MYDGF FMO3 NES RANBP2 DERL1 TMOD1 STT3B PCYT1B ATP5ME RAB2A PEX14 THY1 CKM QDPR MRI1 IGF2R GIT2 DDX1 TMED7 HIBADH FAM8A1 PRKAR2A NUP35 SNX5 RMDN3 NONO PMPCA PAICS SYNCRIP ASPN COMMD9 FGB SH3GLB1 HDAC6 CSNK2B COASY PROS1 ATP1A1 HSDL2 OCIAD2 ELMO1 MTX2 HSPA9 RAD23B SYNJ2BP PUF60 SRP9 CYP2A6 TM9SF4 PFKM SEMA3F BKGD EIF2B4 POF1B AGPAT2 CTSB CAPNS1 NUP155 ATP13A1 ASB16 MYL6B AIP AGMAT USP5 PGD ENO1 PLA2G12B OS9 PRDX3 KIF13B HLA-F NID1 ATP1B3 HSD17B7 SLC25A10 IFIT1 SELENOO NDUFS6 ALDH6A1 UROC1 PTRH2 CNOT1 MYBBP1A PAPSS2 NSF SEC24B EMC2 NUP214 RAP1A HLA-DPB1 SEC61B PPIF STXBP3 U2AF2 DHTKD1 UBXN4 CLYBL L2HGDH SLC25A15 ZNF236 CSNK2A3 ACAD9 SLC25A24 ASGR2 DNM1L ADH1B DHRS7B LRG1 EIF4A1 AUP1 GGT5 PXN GBE1 ENDOD1 RAD23A PGM1 SHROOM3 EFHD1 FKBP15 AP2B1 HNRNPA2B1 SERPINF2 IGLL5 SIGLEC1 TOMM20 RBP1 DCTN1 STOM CXADR PKLR RPS7 NDUFA9 AKR1A1 TJP2 SBSN HSP90B1 CAV1 USP10 POR ACACB GBA1 PHB1 SYNPO2 FMO5 GLS2 DCD ABAT EIF3G GNAS RAB27A CHMP2B RBM8A TMEM245 GSDMD ACO2 ITGA1 RPLP0 SORBS2 ALDH3A2 UPF1 SNRPG CTH BANF1 TSLIG3C TXNDC5 TRAM1 TPM4 ANGPTL6 BHMT SLC25A3 CIAO2B PCK1 RBM25 YAP1 OTC ANXA9 PRNP MATR3 HOOK1 APMAP CDH1 EPS15 PCK2 PABPC4 AKR1C3 H3-7 ERLIN1 HGS SRPRA RPL36 PTBP1 ETFB CAPZB NDUFV2 CTNNA1 RDH13 ANXA7 FYTTD1 NDUFA8 HNRNPUL2 SET APOL3 HMGCS2 CYP2C9 MYH9 EMILIN3 SMIM20 PPP1R21 KHSRP BCO2 MVK FBLL1 FLOT2 SUCLA2 EPX EFTUD2 USP9X SRP14 STIM1 CYP4F3 SEPHS2 SLC2A1 ATP1B1 TMED4 PMVK HBG2 TUBB6 LGALS3 FASN DSC1 TTC38 PRXL2A ECI2 HSPA14 FKBP11 RPS19 CFI MYO1D HTATIP2 GNAQ GSTZ1 RRS1 GCA ACBD5 HKDC1 SEC14L4 CDH5 SDF4 PEX16 COPG1 SF3B2 TOR1AIP1 SMAP2 ATP5MG GAPDH GSTA2 MGMT JUP CYP8B1 RCN1 MT-CO3 PCBP2 EXOC3 RPL37A GNG12 STBD1 DLAT PALM2AKAP2 AGPAT1 TMED10 XYLB P4HB RNH1 NPLOC4 CCDC51 FECH EHHADH ACSM2B PDCD6IP SACK1H SDCBP SLC30A9 UTRN NDUFA13 ODR4 PIPOX LUM VDAC2 ARL8A CD38 APOC1 GYPC MRPL18 MYO18A DKC1 CDH2 EPRS1 SEPSECS SPTBN1 MT-CO2 TINAGL1 BCAP29 F9 ARPC1B PEX19 SLC4A1 AEBP1 PSMD1 PDS5A TMPO NDUFA10 ITPR2 MRPL12 COQ7 HIGD2A ABI1 RSU1 GDA MAPK14 STARD10 ADH1A FXR1 PHF5A DOLPP1 APOB SNAP23 BSG OMA1 ETHE1 TF VPS52 MYH11 ADIRF TIMM44 PSMD7 ITGAV PGRMC2 GNE ABCB7 ATP5MF HBD LTF SEC16A HEXB LANCL1 H2AX TMED1 CCAR1 NDUFA5 C1QC BGN EIF3B RPL13 FBN1 SLC25A20 SAP18 DNAJA3 GPD2 PYGB EIF4A3 ALPL FAH LGALS1 EEF1B2 GTF2A2 DPM3 CTNNB1 CTTN RPL9 SARDH ABHD16A RPL19 HSPE1 TMEM120A PLS3 UGT2B7 RUSF1 LAMA1 FKBP2 XPNPEP2 EPPK1 ERP29 MPC1 TSG101 USO1 HM13 PDLIM1 CAPG ITGB1 LGALS3BP FTCD ELAVL1 DPM1 DNAJB11 PTGES3 IDH1 GYG2 HACD3 MACROH2A2 RPN2 LDHA EBP MYH14 IKBIP TBC1D17 PTPN6 PDHA1 DYNLT1 PPIH SNTB2 NOP56 VWA8 STX8 MAVS GANAB CYP2B6 NR3C1 TM7SF2 PSMB7 MON2 RAB5B RAB1B GLYATL1 PSMC3 AKR1B10 ANXA13 ACTN1 CYP39A1 HGSNAT DHRS1 DBI HNRNPA0 BAIAP2 HPCAL1 CAT VAV2 SERPINA1 PSMB10 TAGLN CA1 F13A1 PRDX1 PSMD6 COPE MAPT PSMC4 TMT1A CSDE1 TBCEL ITGB6 CYP3A4 ATP6V1D PABPN1 CAPRIN1 AADAC CNOT12 COL4A1 PSMA2 PSMD4 GRIPAP1 MOGS RNASE3 PTK2 TXNRD2 CAMP KHDRBS1 GCLM TCERG1 RAB10 CTNNA2 YY2 FABP1 YLPM1 UQCRQ TMEM256 FDXR TOMM40 PRPF19 HNRNPD ITGA2B PNP ALDH8A1 MCU SLC25A42 PLIN2 RBM10 RAB1A A2M ACP1 APOL2 DCUN1D1 SNTB1 HSD17B6 CERS2 FARP1 DNAJA2 IST1 ABCB11 GRPEL1 COL3A1 PLEKHA6 PFKL QKI PML PURA AP2A1 DARS1 ZYX RBMXL1 GET3 RGPD4 TOM1 LRRC47 CAND1 ANGPTL2 MTFR1L SURF4 LRP1 MFN2 ALDOC MTHFD1 IDH2 LEMD2 TMUB1 GPHRB AGMO TMEM43 ATP5F1D NDUFA2 SPCS2 RPL7 AIMP1 ERMP1 ARHGAP1 TOR1A WDR36 AKR1B1 GYS1 HSD3B7 PPP1R7 UBQLN2 SNRPN EDF1 H1-10 CUL4A NDUFS4 DMGDH DSC2 AK1 SPTA1 PLIN3 AADAT HPX COX20 XDH TPM1 PLGRKT GLRX3 XRCC5 PELP1 AP2M1 FGA COPB1 DNAJC25 VIL1 MPDZ RFTN1 PANK4 ITGAM EPB41 ARID4A RALY FH KIAA1217 CARHSP1 TKFC GPNMB ACSF3 RPS10 PTPN23 GDI2 AOX1 GSTT1 H1-0 EIF3C SUOX SNX3 TMEM33 SMIM1 PRPS1 ATP6V1B2 FIS1 TUFM CDK17 RDH14 HSPA8 LMF2 TLN2 CYB5R1 CAVIN3 ARF4 HSD17B2 ANK3 MFF PAFAH2 TAB1 PCCB DAB2 ALDH9A1 LUC7L2 EIF3F SEC61G CPNE3 CD9 ZC3H7B TMCO1 PLEC CACNA2D1 SNX9 PFN1 NUDT9 C1QB HMGB1 RPL31 BDH1 HAGH UFL1 MAGOH SLC4A1AP STAT2 PAFAH1B2 NDUFB5 GNMT SCAMP2 RAB8A ACACA SDHB DGAT1 EZR FAM114A1 MRPS23 GPX1 S100A16 ACAA2 LMNA NDUFS3 COPZ1 NDUFB4 DDX17 EPS8L2 ATP5F1B AIFM1 COMMD8 GPAM SYNE2 SLC67A1 CRADD TRIM35 CREBRF TPD52 HBB SCARB1 GLDC DDX27 HSPA4 NPM1 NDUFS7 ADH1C SSH3 FDPS SF3B3 GALM SMC1A MTX1 DHX15 ALDH1A1 MMP9 UGT1A1 ATAD3B CEMIP2 GPD1 GAR1 ASS1 ARMC10 ARCN1 PGRMC1 ADK SLC3A2 ACOX1 CFAP43 ANGPTL3 ERC1 ALDH1B1 PACSIN2 IQGAP1 THEM6 TXNL1 GNS GOT1 TPP2 VWA1 RPL27 SSBP1 FLNC ASL SPTB PSMC6 PDCD6 SPAG7 HOGA1 DNPEP ELANE SACM1L RPL3 DHCR7 DDT TST MAN2A1 AGXT HEBP2 KLC4 SIGMAR1 HSP90AB1 COXFA4 TMEM205 ECPAS MAT2A TSPO SQSTM1 RNF214 PRR14L CKB PDLIM7 PPP2CA AKR1D1 SAMM50 ITPRID2 SUCLG1 RPL28 OAS2 AKR1C1 UCHL5 HSD17B8 UGP2 ALDOA SCRIB PALM3 TMBIM6 HNRNPH1 CPNE1 MVP SFXN2 APPL1 TGFBI TMEM214 NDUFS2 SEC22B SYNE1 RANBP1 ACAT2 COL18A1 TM9SF1 TRIM28 SNRNP200 EGFL7 RPS23 GSPT2 ARL1 RGN SERPINH1 HSPG2 RPS2 RING1 SHTN1 NT5E DST NME2 UQCC3 SOD2 BCS1L MMRN2 UQCRB ANXA2 ANK1 CMBL STX17 NOMO3 PTPRF STX4 ST6GAL1 FGG SH3GLB2 TBL2 RAP1B RPS6KA1 PCBD1 COX7A2 HNRNPU PLSCR4 LRPPRC YWHAG MGLL GUK1 LHPP TNS2 C1S HBA1 SSR1 FNDC3A ACSM2A EIF4G2 RAI14 FIP1L1 SNX1 SLC19A3 COL8A1 MUC3B RPL18A REPS1 MFAP4 SORD RILP GALT MTOR APOA5 MIA3 TUBG1 MCFD2 CCAR2 MAGT1 RAD50 PLPP3 FAHD2A DUSP23 AGXT2 NUP54 CHMP3 PSMD9 SLCO1B3 ABHD11 VIM HMGCS1 EEF1D CHMP4B BCAP31 SFN FN1 SLC20A2 CGNL1 APOE IMMT C5 DUSP3 BTF3 LAMA5 PRPF8 ABCD1 LIMS1 AHNAK COPA UCHL3 CLPX MBOAT7 F11R SNAP29 HINT3 RPL34 UGT2A3 HLA-G UBA6 PHYH PLAA DNAJC11 GALE MYO1C COX5A PSMC2 SYAP1 KATNA1 DSTN IYD ITIH3 CISD1 CRYZ DCXR SPTBN2 MACROH2A1 HCCS C4BPA GMPPA LGALS9C SUSD2 PDK2 ZC3H14 COX4I1 ITGA5 CEACAM8 CLINT1 RMND1 MDH1 SLC27A3 TSTD1 SULT1A4 GGH CYP2D6 SFXN4 SPRYD4 OLA1 FBL CGN LSM3 NCLN PPP1CA TPSB2 PKP2 RAB32 TPI1 GGT7 ACSL1 CD302 PNN LAMC1 DYNC1LI1 CHCHD6 NAP1L4 EIF2B2 ABCC6 UNC45A PEX11G CYP7B1 PPT1 NDUFB9 NDUFA6 MASP2 TJP1 HPD CNPY2 TAF9B ANXA6 PHGDH RPS3 SNRPE PODN ADGB RAB14 RABIF FLOT1 H1-4 ABCB5 UQCR10 ACADL PPP1R13L FGD4 H2AC20 ZNF326 EIF4E ALCAM PTPRC ASPG SNAPIN STOML2 MAP2K3 RPS25 ARG1 SHPK NUB1 TAP1 PAPLN CRYAB KCMF1 TRIM22 GLOD4 ASPDH TMED5 FKBP9 GDAP1 TMEM11 RIDA CRAT NANS RHOA CCDC47 RPN1 TRA2B FBLN1 FTH1 SPATS2L PRPF6 PEX11B HSPB1 GPI PLXNB2 CHST4 CYBB SPCS3 GOT2 SYNPO RUVBL2 OTUB1 IGFBP7 CNN3 TUBB2A DMAC1 ERAP1 ECHDC1 SSR4 RPS4X H2AZ2 ARHGAP17 LMAN1 GART PON2 EHD2 PRKAB1 LMO7 HAX1 COMMD1 SMARCE1 FCN3 COL5A2 TSLIG3B RAB11B DTX3L CBR1 SNRPC PA2G4 SRD5A2 RDH16 TIMM29 ALDH1L1 BCKDK MESD RPS3A RAB13 CHDH AFM NOL7 ECHDC3 PDXDC1 LTA4H TIMM13 COX7C GLYCTK UBA52 HINT2 ECI1 NNT SERPINB1 HLA-B LPP CALML5 HSD17B11 F12 FBLN5 DNAJC13 BZW2 GCN1 RHOT1 LMBRD1 ARHGEF12 TNS1 ELN RIGI FES HBG1 PRR12 RANGAP1 F2 RARS1 SULT1A1 MTCH1 HPGD EMC1 ARMC1 THRAP3 VTI1B UBE4A HADHB TTC36 PRG4 HLA-C AOC3 RPL8 TRIM56 RPL18 NOP2 GAA RPL38 ACOT13 STT3A ACTA1 MYH7 H4C1 SERPINC1 SLC39A14 STAT3 IQGAP2 RPS17 SLC25A18 TTN RPS6 AASS RRP12 PYCR3 CTSD MTHFS SNRPD2 ALAD ERGIC1 ILF3 GFUS CLEC4M ERGIC2 RPS20 EEA1 PSMF1 SLC43A1 NELFB PCYT2 SF3B1 CLTC EIF3L UFD1 AGPAT5 GPT GNA13 CFL1 CHP1 ATP5PB GLO1 STEAP3 DCTN2 PCCA TUBA1C KRAS MMRN1 ELOC RTRAF TAP2 CALU SCARB2 SLC27A5 CLMN RDX NAPA NDUFV3 DECR1 FKBP1A ZC3H11A LIN7C HCFC1 NDUFA12 CLPTM1L LCP1 SEC23A AKR7A2 MYH2 NUCKS1 SPTAN1 LBR ATP5PF CBR4 PSMD13 NDUFS5 SORBS1 SHMT1 SELENOH ESYT2 GFPT1 TTLL12 RPL14 DES RAN SCAMP1 SON TLR3 U2AF1 CISD2 TGM2 ARRB1 NCEH1 OCIAD1 DNAJB9 SERPINB11 LPCAT2 ENTPD1 ETFA NSDHL PNPO PARP1 CHST13 ILK TMX2 ATXN2L CMAS HNRNPR HSD17B13 RAB6A SNRPA1 ATP5MK CPVL SKP1 NDUFB1 RNASET2 KIF1C COQ9 FAF2 APOOL RPL22 SERPIND1 RPLP2 CLEC4G APEH UMPS PPCS VCL EEF1E1 TMED9 ABCC2 DIS3 ARFIP1 DDX39B AP1G1 CCDC90B OLFML1 AGRN ITIH2 ELOB SF3A1 TXN2 PPFIBP2 FTSJ3 TOMM22 QPCTL GLG1 RUVBL1 CUX1 DNAJB2 SUGT1 MSRA RNF213 HMOX1 RBM5 NOVA2 RPS29 ICAM1 HAAO LAMP1 CYP4A11 FKBP5 MYCBP FARS2 MPC2 COL14A1 PHKB PTGR1 MMUT PRDX2 BAG2 MYL1 SRPRB ATP6V1E1 MIA2 CHERP DNM2 AK2 POFUT1 SH3GL1 RAB5A ATP6V1A NDUFV1 ILF2 SFXN3 EIF5 MRC1 NDUFB3 C2 MGAT1 RBM39 NBAS NRP1 PSMD3 RPS18 ADH6 DPYSL2 HLA-DPA1 AKR1C4 NDUFAF4 PSMC1 HYOU1 NPEPPS STX7 NUDT5 MSR1 AIG1 MYL9 CD74 PSMA4 BCHE TCP1 RER1 GIGYF2 COA3 ARHGDIA CTSZ SLC25A1 HSPA6 MDH2 DSG2 MECP2 TYMP TMEM135 ALDOB DAG1 PDIA4 MPST SNX2 ABCA6 NECTIN2 NADK2 LRRFIP2 PPA2 DDX24 PBLD RPL35 CASKIN2 JAGN1 PPP2R1A SNRNP70 SEC24C CHMP4A COX6B1 NOP58 DYNC1LI2 ATL3 ACTG1 CAPZA2 HNRNPH2 HSD17B4 SPP2 C7 RNPEP CHLSN CKAP4 HNRNPAB CDC42 ATP5PD PDLIM5 CFB UGT1A9 ITGB5 ANO10 NDUFB7 ACTN2 SEL1L GIMAP1 ADH4 LSS ACTR3 CD14 TNPO3 LAP3 NCKAP1 SLC2A2 TMEM109 RPS8 ACOT12 TUBB4B SRPX RBBP7 BHMT2 ABHD6 LTBP2 SKIC2 GHITM VAMP3 CTBP1 CYP51A1 RBMX LTBP4 REEP5 IGFBP3 CAVIN2 PABPC1 C8A EIF4G1 HSPA5 APOA4 IARS2 RPL4 HGD NNMT CNP AARS1 MSN LIMA1 RBP4 UGT1A3 PLPBP PRKAR1A LRBA HMGCL MLEC PFDN1 HADHA DDX42 DNAJB12 ABCD3 PSAP HLA-DRA RMDN2 PRKDC NSFL1C PARK7 SNRPA HACD2 CYP1A2 PC POLDIP2 RPS14 PLIN4 XRCC6 PCBP1 MMAA EGFR USE1 CYP3A5 VAPB TRNT1 VPS25 BST2 CROCC TUBA4A COPS6 TGM3 AMBP ERLEC1 GC CHMP1B ARPC5 GLYAT FUBP3 ALG13 VPS35 NAT8 NHP2 MCCC1 RPRD1B FAM184B TMEM143 HSD17B10 CTNND1 FN3K CCDC22 CRKL EXOC3L4 KCTD21 SVIL PLIN1 MX1 ARPC3 MYOF EMILIN1 S100P SLC25A13 HIP1R ACSL5 CCT6A RPS9 CYP2C8 NUP153 MT-ATP6 OSBP ACTA2 ARF6 EWSR1 ATIC AGK KPNB1 HGH1 P3H1 MAN1A1 MTCH2 RPL15 AKR7A3 ANXA1 RELA KCTD12 SLC12A7 SLC22A3 GOLM1 CHTOP STAB2 MPO BASP1 VTN CNN2 PCYOX1 APOC2 AGL FBP1 HEBP1 RAB7A LAD1 FAM3C SEC24D SCP2 ACAA1 MAT2B PSMA7 DHCR24 SERPINA3 EBNA1BP2 PEBP1 UBE2V2 CDC42BPB TTR CSTB ALG5 SPR RRAS FBP2 ZMPSTE24 BPHL COL6A6 RTN4 COX5B CDS2 ALG9 PNPT1 TXN TPR LACTB NDUFS8 C3 GALK1 CRNKL1 ARPC1A LBP COX7A2L PXMP2 MRPS35 MBL2 G3BP2 SLC25A46 PDHB PHKA2 EIF3I BCKDHB HNRNPDL COL1A1 AMACR FUNDC2 TPP1 AGT TFCP2 PSAT1 DDB1 INF2 LGALS8 TOLLIP CSTF2 NUP50 NIT1 SLC25A6 ATP5F1A PRDX4 RPL11 S100A9 PPIL1 LRSAM1 SEC31A ACADSB PRODH2 RPL6 ACOT1 SNRPD3 ANPEP PSME2 DHX9 WDR81 KMO PRDX5 RPS16 YWHAE STAT1 CAMK2D EIF3A HNRNPF RPL13A TMT1B RPL27A HUWE1 PYGL SFXN1

Column: pnas.2420861122.sd04.xlsx-mitochondria_related_genes-Gene_name
Genes (25): ACADL TMEM135 PRODH2 MRPL37 NNT SLC25A42 MRPL13 NDUFB6 NDUFA13 NDUFB7 MT-ND5 CYP2E1 NDUFA6 NDUFS3 COXFA4 MRPS22 ATP5F1A EXOG NDUFB1 PRODH DHODH COX7A2L MRPL41 NDUFA12 NDUFA3

Column: pnas.2420861122.sd05.xlsx-lysosome_related_genes-Gene_name
Genes (11): MYO7A NPRL2 CHMP4A ANPEP HLA-DRB1 HLA-DRB3 ATP6V1D SCARB1 LAMP2 LAMP1 DPP4

Column: pnas.2420861122.sd06.xlsx-ER_related_genes-Gene_name
Genes (6): AUP1 NGLY1 FBXO2 PEF1 DDRGK1 DGAT1
